Paper: PMC8561118
Source: Rummagene, which extracts columns of genes from supplementary tables. Genes are given as human symbols even where the study used another organism, and not in the table's order.

Column: Table_2.xlsx-Sheet1-ICI_cluster_B_vs_ICI_cluster_A
Caption: we used the limma packages of R software to analyze the transcriptome variations ( **Supplementary Table S2**)  Click here for additional data file
Genes (43): TAF13 CXCL13 SPP1 HSPA6 SPON1 AQP9 AIM2 PDK4 NPTX2 MMP3 MMP7 CXCL11 IFI44L MMP13 TREM1 IL1B MMP1 CXCL6 TNFRSF11B TBX15 TFF2 PPBP MMP10 CXCL9 WIF1 PTGS2 LIX1L SHISA2 MME GUCY1A2 TNFAIP6 CPE SERPINB2 ADH1C EIF3C EPYC IDO1 UGT2B17 MATN3 COL10A1 HAS1 CXCL5 KLK6

Column: Table_2.xlsx-Sheet1-ICI_cluster_C_vs_ICI_cluster_A
Caption: we used the limma packages of R software to analyze the transcriptome variations ( **Supplementary Table S2**)  Click here for additional data file
Genes (55): CLDN8 SLITRK6 AIM2 HAPLN1 SLC18A1 TNFSF9 UGT2B17 ADH1B DEFB1 CXCL13 INSL5 ALOX15B GCG ALDOB CHGA LRP4 STMN2 PDK4 CXCL9 UGT2B15 IDO1 CALB1 LCN2 HSPA2 PIWIL2 CXCL11 SPINK4 MMP10 KLK6 AREG OLFM4 SPINK5 ULBP2 TNFRSF11B MS4A12 CA4 SLC26A3 ADH1C CLCA1 FCGBP HPGD CD70 PIWIL1 CA1 DUOX2 ITLN1 CPE SERPINB2 IFI44 IFI44L BEX5 CXCL10 CEACAM7 HSPA6 CNGA1

Column: Table_2.xlsx-Sheet1-ICI_cluster_C_vs_ICI_cluster_B
Caption: we used the limma packages of R software to analyze the transcriptome variations ( **Supplementary Table S2**)  Click here for additional data file
Genes (84): SLC26A3 HPGD IL6 KLK6 THBS2 CEACAM7 MS4A12 SLC18A1 S100A8 PSCA ULBP2 SPP1 EPYC FCGBP CLCA4 LIX1L COL11A1 MME PTGS2 COL10A1 HSPA6 MMP3 DEFB1 TAF13 ITLN1 IGFL2 GCG SPINK5 SERPINB2 SLITRK6 SCUBE3 CLCA1 TBX15 NPTX2 SERPINE1 MMP11 PPBP MMP13 CTH MMP9 AQP8 FAP INSL5 CAPN13 GAS1 UGT2B15 TDO2 GABRA2 UGT2B17 HAS1 CHGA POSTN TFF2 MATN3 TNFAIP6 FN1 SULF1 MARCO MMP1 OLR1 CCL18 ADH1B PIWIL2 COMP TREM1 ADH1C STMN2 TNFSF9 BCL2A1 CLDN8 SPINK4 CXCL5 SLC28A2 PIGR MMP7 CNGA1 SEMA6D CA4 COL5A2 BGN CLEC5A SPOCK1 AQP9 CA1
